Gene lists read by software from the paper's tables and supplementary files (Rummagene). Names were converted to human gene symbols, whatever the organism studied; row order is not kept.

Genes (1810): AADAC AARD ABCA8 ABCC8 ABCD2 ABHD1 ABRA ACACB ACADL ACAN ACER1 ACKR1 ACOX2 ACSM1 ACSM3 ACSM5 ACSS3 ACTA1 ACTG2 ACTL7B ACTL8 ACTN2 ACTN3 ADAM12 ADAM23 ADAMTS12 ADAMTS15 ADAMTS19 ADAMTS2 ADAMTS20 ADAMTS6 ADCY10 ADCY8 ADD2 ADGRA1 ADGRB3 ADGRD2 ADGRE1 ADGRF1 ADGRG2 ADGRL3 ADH1A ADH1B ADH4 ADHFE1 ADIPOQ ADPRHL1 ADRA1A ADRB1 ADTRP AGBL1 AGFG2 AGR2 AGR3 AGTR2 AIM2 AIPL1 AJAP1 AKAP19 AKR1C1 AKR1C8 ALDH1A2 ALDH1L1 ALOX12 ALOX15 ALPG ALPP ALX1 AMER2 AMIGO2 AMOT AMPD1 AMY1A AMY1B AMY2B AMZ1 ANGPTL1 ANGPTL5 ANK1 ANK2 ANKLE1 ANKRD2 ANKRD23 ANKRD34B ANKRD35 ANKRD63 ANKS1B ANKUB1 ANLN ANO5 ANP32D ANXA10 ANXA9 AOX1 APBA2 APELA APOBEC2 APOD APOL5 AQP2 AQP3 AQP4 AQP5 AQP7 AQP7B AQP9 AR ARFGEF3 ARHGAP20 ARHGAP36 ARHGEF38 ARL14 ARL14EPL ARSF ARSH ARSI ART1 ART3 ART4 ART5 ARTN ASB10 ASB11 ASB12 ASB14 ASB15 ASB16 ASB2 ASB4 ASCL3 ASIC4 ASIC5 ASPA ASPN ASPNAT ASPRV1 ASTN1 ATP10B ATP13A4 ATP1A2 ATP1A4 ATP2A1 ATP2A3 ATP2B2 ATP6V0A4 ATP6V0E2 ATP6V1B1 ATP6V1C2 ATP8B3 AUNIP AURKA AURKB AXDND1 AZGP1 B3GALT1 B3GALT5 B3GNT6 B4GALNT2 BAIAP2L2 BCAS1 BCL2L15 BEX1 BHMT BIRC5 BMP3 BMP8A BOLL BPIFA2 BPIFB1 BPIFB2 BRDT BRSK2 BSND BSPRY BST2 BTBD16 BTG4 C10orf90 C11orf86 C14orf180 C14orf39 C15orf62 C16orf89 C19orf84 C1QL2 C1QL4 C1QTNF12 C1QTNF6 C1QTNF7 C1QTNF9 C1orf115 C1orf87 C20orf141 C2CD4B C2CD4C C3orf18 C4B C4orf51 C4orf54 C5orf46 C6 C6orf141 C6orf58 C7 C9orf152 CA10 CA3 CA4 CA6 CA8 CA9 CAB39L CABCOCO1 CABLES1 CACNA1B CACNA1D CACNA1S CACNB2 CACNB4 CACNG5 CADM2 CAGE1 CALB1 CALCA CALHM1 CALML6 CAMK2A CAMK2B CAMK2N2 CAND2 CAP2 CAPN13 CAPN14 CAPN3 CAPN5 CAPN6 CAPN9 CARNS1 CASP14 CASQ1 CATSPERQ CAV1 CBX2 CBY2 CCDC110 CCDC154 CCDC160 CCDC178 CCDC197 CCDC60 CCDC9B CCKAR CCL11 CCL14 CCL26 CCL28 CCN4 CCN6 CCNB2 CCNP CD200R1 CD300LG CD36 CD40LG CD70 CDC20 CDC25C CDC45 CDC6 CDCA2 CDCA3 CDCA5 CDH19 CDH20 CDH26 CDKN2A CDNF CDSN CDX1 CDX2 CEACAM1 CEACAM5 CEACAM6 CEACAM7 CEBPE CEL CELSR3 CENPA CENPF CENPI CEP55 CFAP251 CFAP46 CFAP57 CFAP61 CFAP65 CFAP95 CFD CFHR4 CFL2 CFTR CGB3 CGB5 CGB8 CGNL1 CHAD CHAT CHDH CHGA CHGB CHI3L2 CHIT1 CHPT1 CHRDL1 CHRM1 CHRNA10 CHRNB4 CHST11 CHST2 CHST4 CHST7 CHST9 CIDEA CIDEC CILP CILP2 CIMAP3 CIMIP2B CIMIP2C CIMIP6 CIP2A CIROZ CKM CKMT2 CLCA4 CLCN1 CLCN4 CLCNKA CLCNKB CLDN10 CLDN11 CLDN17 CLDN19 CLDN8 CLEC12B CLEC3B CLGN CLIC5 CLSPN CLU CLUL1 CLVS1 CLVS2 CMA1 CMYA5 CNBD1 CNGB1 CNGB3 CNKSR2 CNMD CNR1 CNTFR CNTN1 CNTNAP2 CNTNAP5 COBL COL10A1 COL11A1 COL12A1 COL1A1 COL22A1 COL26A1 COL4A1 COL4A5 COL4A6 COL5A1 COL5A2 COL6A3 COL7A1 COL8A1 COQ10A COQ8A COX6A2 COX7A1 COXFA4L3 CPA6 CPEB3 CPN2 CPXCR1 CRACR2B CREG2 CRIPTO CRISP2 CRISP3 CRNN CRYAB CRYM CSAG1 CSAG2 CSAG3 CSF2 CSMD2 CSMD3 CSN2 CSN3 CST1 CST2 CST4 CST5 CT45A1 CT45A10 CT45A5 CTAG2 CTCFL CTHRC1 CTNNA2 CTNNA3 CTNND2 CTRB1 CTSV CX3CR1 CXCL10 CXCL11 CXCR2 CXXC4 CYP11A1 CYP1A1 CYP1A2 CYP21A2 CYP26A1 CYP26C1 CYP27B1 CYP2E1 CYP2F1 CYP3A4 CYP3A5 CYP4B1 CYP4F12 CYP4Z1 CYP8B1 DBX2 DCBLD1 DCDC2 DCX DDIT4L DDX25 DEFB1 DEGS2 DEPTOR DGKI DHRS7C DISP3 DKK1 DKK4 DLG2 DLGAP5 DLK1 DLL3 DLX1 DLX2 DLX6 DMBT1 DMBX1 DMD DMRT1 DMRTA2 DNAH11 DNAH17 DNAI7 DNAJB13 DNASE1L3 DNASE2B DNER DNMT3B DPEP2NB DPF1 DPF3 DPP10 DPPA2 DPT DRD2 DRD5 DSC1 DSCAM DSG4 DTL DUOX2 DUSP26 DUSP29 DUSP9 DYNAP E2F7 ECRG4 EDN3 EEF1A2 EFHD1 EGF EGFR EGR4 EHF EIF5A2 ELANE ELAPOR1 ELAVL2 ELF5 ELFN1 ELFN2 EME1 EMP1 EMX1 EN1 EN2 ENDOU ENO2 ENO3 ENPP3 ENPP4 ENPP7 ENTHD1 ENTREP1 EPHA8 EPM2A EPO EPSTI1 EPYC ERBB4 ERN2 ERVH48-1 ERVMER34-1 ERVV-1 ERVV-2 ESPNL ESRRG ETNPPL ETV3L EXO1 EXTL1 EYA2 EZHIP F10 F2 FABP3 FABP7 FADS1 FADS2 FADS6 FAM107A FAM149A FAM162B FAM180B FAM237A FAM240C FAM3B FAM3D FAM47E FAM47E-STBD1 FAP FAXDC2 FBN2 FBP2 FBXO40 FCAMR FCER1A FCN2 FDCSP FEZ1 FEZF1 FGA FGF10 FGF19 FGF20 FGF5 FGF6 FGF8 FGFBP2 FGFR4 FHAD1 FHIT FHL1 FHL5 FIBCD1 FITM1 FMO2 FMO5 FN1 FNDC1 FNDC5 FOLR1 FOLR3 FOXB1 FOXC2 FOXD1 FOXE3 FOXH1 FOXI1 FOXI2 FOXI3 FOXL2 FOXM1 FOXS1 FRMD3 FRMPD1 FRZB FSD2 FST FSTL3 FSTL5 FUT6 FXYD1 FXYD2 FXYD4 FYB2 G0S2 GABRA4 GABRP GAD1 GADD45B GADD45G GADL1 GAL3ST3 GALNT16 GAMT GARIN1B GAS2 GAS7 GASK1A GAST GATA4 GBP5 GBP6 GBX2 GCNT3 GCOM1 GDF10 GDF5 GDF6 GDPD3 GFAP GFRA1 GFY GGTA1 GJB1 GJB7 GJC1 GJC3 GLI1 GLIS1 GLP1R GLRB GLYAT GLYATL1 GLYATL2 GNA14 GNG7 GNG8 GNGT1 GNLY GOLGA6L2 GOLGA6L7 GP2 GP9 GPC2 GPC5 GPD1 GPD1L GPIHBP1 GPR12 GPR149 GPR158 GPR176 GPR26 GPR39 GPR50 GPR55 GPRASP1 GPRC6A GPRIN1 GPT GPX3 GREM2 GRIA4 GRID2 GRIK3 GRIN2D GRIN3B GSTA2 GSTA5 GSTM5 GTSE1 GTSF1 GUCA1A GUCA1C GULP1 GYS2 H1-3 H1-6 H2AC11 H2AC13 H2AC14 H2AC17 H2AC8 H2BC11 H2BC12 H2BC13 H2BC14 H2BC17 H2BC3 H2BC9 H2BW1 H3C10 H3C11 H3C12 H3C8 H4C11 H4C12 H4C9 HAP1 HAPLN1 HBA1 HBA2 HBB HBE1 HBQ1 HCRTR2 HEPACAM HEPACAM2 HERC5 HHIPL2 HHLA1 HHLA2 HID1 HJURP HJV HKDC1 HMGA2 HMGCLL1 HMGCS2 HMSD HMX2 HNF1A HNF4A HOPX HOXA10 HOXA11 HOXA13 HOXA9 HOXB13 HOXB7 HOXB8 HOXB9 HOXC10 HOXC11 HOXC12 HOXC13 HOXC5 HOXC6 HOXC8 HOXC9 HOXD1 HOXD10 HOXD11 HOXD12 HOXD13 HOXD9 HP HPGD HPR HRC HRH3 HS3ST1 HS3ST4 HSD11B2 HSD17B13 HSD17B3 HSD17B6 HSPB6 HSPB7 HTN1 HTN3 HTR1D HTR2C HTR3B HTR7 HTRA4 IBSP ICAM5 IDI2 IFI27 IFI6 IFIT2 IFIT3 IFNK IFNL1 IFNL2 IFNL3 IGF2BP1 IGF2BP2 IGF2BP3 IGFL2 IGFL3 IGSF10 IGSF11 IGSF5 IKZF2 IL11 IL12RB2 IL17A IL17D IL17F IL17RD IL19 IL1A IL22 IL24 IL26 IL31 IL33 IL33R IL36A IL37 INHBA INMT INPP5J INSYN2B IQCM IQGAP2 IRAG2 IRX4 ISG15 ISL1 ITGA5 ITGA6 ITGB1BP2 ITLN1 ITM2A ITPRID1 JAKMIP2 JCHAIN JPH3 JSRP1 KAT2B KBTBD13 KCNA1 KCNA2 KCNA5 KCNA7 KCNAB1 KCNB1 KCNC1 KCNC2 KCNG3 KCNH1 KCNIP2 KCNJ13 KCNJ16 KCNJ18 KCNJ3 KCNK5 KCNK9 KCNMB1 KCNT1 KCTD4 KCTD8 KERA KHDC1L KHDC3L KHDRBS2 KIAA0408 KIAA1549L KIF14 KIF18B KIF20A KIF26B KIF2C KIF3C KIF4A KIF4B KIR2DS4 KISS1R KIT KLB KLF14 KLF15 KLHDC7A KLHDC7B KLHDC8A KLHL14 KLHL31 KLHL32 KLHL33 KLHL34 KLHL38 KLHL40 KLHL41 KLK1 KLK13 KLK15 KLK3 KPLCE KREMEN2 KRT13 KRT222 KRT23 KRT24 KRT32 KRT33A KRT35 KRT36 KRT37 KRT4 KRT40 KRT7 KRT76 KRT78 KRT82 KRT84 KRTAP1-5 KRTAP19-1 KRTAP2-3 KRTAP3-2 KRTAP4-1 KY KYNU LACRT LAIR2 LAMA3 LAMB3 LAMB4 LAMC2 LAMP5 LBX2 LCE1B LCE1C LCE1E LCE1F LCE2C LCN10 LCN15 LCN2 LCN6 LCT LDB3 LDHD LEP LGALS12 LGI1 LHCGR LHFPL1 LHFPL4 LHFPL5 LHFPL7 LHX1 LHX2 LHX3 LHX5 LHX9 LIM2 LIN28B LINGO4 LMO3 LMOD1 LMOD2 LMOD3 LONRF2 LOX LOXL2 LPL LPO LRAT LRRC14B LRRC15 LRRC2 LRRC20 LRRC26 LRRC30 LRRC31 LRRC38 LRRC39 LRRC3B LRRC55 LRRC74A LRRK2 LRRN4CL LRRTM1 LRRTM3 LRRTM4 LRTM1 LRTM2 LSMEM1 LSMEM2 LTF LY6K LYPD1 LYPD2 LYPD8 LYVE1 LYZ M1AP MAB21L3 MAB21L4 MAGEA1 MAGEA10 MAGEA11 MAGEA12 MAGEA3 MAGEA4 MAGEA6 MAGEA8 MAGEA9B MAGEB2 MAGEB6 MAGEC2 MAGEE2 MAL MAMDC2 MAP1LC3C MAP7D2 MAPK4 MAPT MATN3 MATN4 MB MC5R MCM2 MEIS1 MELK MEPE MESP1 MFAP2 MFAP4 MFSD6L MGAM2 MGP MIA MICB MIOX MLIP MLPH MLXIPL MMP1 MMP10 MMP11 MMP12 MMP13 MMP27 MMP9 MMRN1 MOGAT1 MOGAT2 MORN5 MOV10L1 MPO MPP4 MPZ MRAP MRGPRE MS4A15 MS4A8 MSI1 MSS51 MSTN MT1A MT3 MTFR2 MUC13 MUC15 MUC16 MUC17 MUC19 MUC21 MUC22 MUC3A MUC4 MUC5AC MUC7 MUCL3 MUSTN1 MYADML2 MYBL2 MYBPC1 MYBPHL MYH2 MYH4 MYH7 MYH7B MYL11 MYL2 MYL3 MYL7 MYLK2 MYLK3 MYLK4 MYO18B MYO3B MYOC MYOM1 MYOM2 MYOM3 MYOT MYOZ1 MYOZ3 MYRIP MYZAP NAA11 NBEA NCALD NCCRP1 NCMAP NDRG2 NEB NECAB2 NEFL NEFM NEIL3 NEK10 NEK2 NELL2 NETO1 NETO2 NEU2 NEU4 NEURL3 NEUROG3 NGB NIPSNAP3B NKAIN3 NKAPL NKX2-2 NKX2-3 NKX3-2 NKX6-1 NKX6-2 NLRP10 NLRP2B NLRP5 NLRP7 NMBR NME5 NME9 NOBOX NOL4 NOS1 NOSTRIN NPAS3 NPNT NPPB NPSR1 NPW NPY NPY1R NPY4R2 NPY5R NR0B1 NR0B2 NR2E1 NR3C2 NR5A1 NRAP NRG1 NRG2 NRG3 NRIP3 NRXN1 NT5C1A NT5DC4 NTMT2 NTRK3 NUCB2 NUDT11 NUTM1 NUTM2F NXPE1 NXPE2 NXPE4 NXPH3 NXPH4 OASL OBP2A OBSCN ODAM ODAPH ODC1 ODF4 OGDHL OGN OLAH OLIG1 ONECUT1 ONECUT2 ONECUT3 OPRPN OR10A3 OR1F1 OR1J4 OR2AE1 OR2B6 OR51B4 OR51B5 OR5K2 OR5M11 OR6C2 OR6C70 OSTN OTC OTOP1 OTP P2RX6 P2RY12 P3H2 PACRG PADI1 PADI2 PADI3 PAEP PAIP2B PAQR9 PARM1 PAX1 PAX3 PAX9 PCDH20 PCDHA10 PCDHA11 PCDHA12 PCDHA13 PCDHA3 PCDHA4 PCDHA6 PCDHAC1 PCDHAC2 PCDHB8 PCDHGB2 PCDHGB4 PCDHGC5 PCOLCE2 PCP4 PCP4L1 PCSK2 PCSK9 PDCD1LG2 PDE4C PDE4DIP PDE6A PDK4 PDPN PDX1 PDZD7 PDZK1 PEBP4 PEG3 PENK PERM1 PFKFB1 PGCKA1 PGLYRP2 PGM5 PGPEP1L PGR PHF24 PHKG1 PHLDB2 PHYH PHYHIP PI16 PIGR PIK3AP1 PIMREG PIP PIRT PKHD1L1 PKIA PKLR PKMYT1 PLA2G2A PLA2G4C PLAAT5 PLAC1 PLAC8 PLAC9 PLAU PLCB4 PLCL1 PLCXD2 PLCXD3 PLEKHB1 PLEKHD1 PLEKHG4B PLEKHG7 PLEKHS1 PLIN1 PLIN4 PLIN5 PLK1 PLN PLOD2 PLP1 PLPP4 PLPP7 PLPPR1 PLPPR5 PMP2 PNCK PNLDC1 PNMA5 PNPLA3 PNPLA5 PNPLA7 POLR2F POPDC2 POSTN POTEF POU4F1 POU5F2 POU6F2 PPARGC1A PPDPFL PPEF1 PPL PPM1H PPP1R12B PPP1R17 PPP1R1A PPP1R1B PPP1R36 PPP1R3A PPP1R3C PPP1R9A PPP2R2B PPP4R4 PRAC2 PRAME PRB1 PRB3 PRB4 PRDM13 PRDM9 PRH1 PRH2 PRICKLE4 PRKAA2 PRKAR2B PRKN PROKR1 PROKR2 PROM1 PRR11 PRR15L PRR20G PRR27 PRR32 PRR4 PRR9 PRSS1 PRSS27 PRSS3 PRSS33 PRSS56 PSCA PSD2 PSG1 PSG6 PSORS1C1 PTCH2 PTCHD1 PTCHD3 PTGER3 PTHLH PTPN20 PTPRD PTPRN PTPRT PTX3 PTX4 PYGM QPCT QRFPR RAB17 RAB3B RAB9B RASGEF1A RASL11B RBFOX1 RBFOX3 RBM24 RBM46 RBP1 RBP4 RDH12 RDH16 RDM1 REG1A REN RERG RERGL RETNLB RFPL2 RFX8 RGL3 RGN RGR RHBG RHCG RHEX RHO RHOF RIC3 RIIAD1 RIMS1 RIPPLY2 RNASE10 RNASE13 RND1 RNF150 RNF157 RNF222 RNF224 ROPN1 ROPN1B ROR2 RORC ROS1 RPE65 RPL3L RPRML RRAGD RSAD2 RSPH6A RSPO1 RTBDN RTN4R RTP3 RUMY3 RYR1 RYR3 S100A1 S100B SAA1 SAA2 SAA2-SAA4 SAA4 SALL1 SALL4 SAMD13 SATL1 SBK2 SCARA5 SCEL SCG3 SCGB1A1 SCGB1D2 SCGB2A1 SCGB2A2 SCGB3A2 SCGN SCIN SCN1B SCN2A SCN2B SCN4A SCN7A SCN9A SCNN1B SCNN1D SCNN1G SCRG1 SCUBE3 SEC14L4 SEC14L5 SELENBP1 SEMA5B SEMA6C SEMG1 SERPINA3 SERPINA4 SERPINA5 SERPINA9 SERPINB11 SERPINB12 SERPINE1 SERPINH1 SFRP1 SFTPA1 SFTPA2 SGCA SGCG SGSM1 SH2D5 SH3BGR SH3BGRL2 SHC3 SHISA3 SHISA4 SHISA9 SHISAL1 SHOC1 SHOX SHOX2 SHROOM3 SIAH3 SIGLEC12 SLAMF9 SLC11A1 SLC12A5 SLC13A2 SLC14A1 SLC19A3 SLC1A6 SLC22A1 SLC22A11 SLC22A9 SLC24A2 SLC25A34 SLC25A4 SLC25A48 SLC26A4 SLC26A9 SLC27A6 SLC28A1 SLC2A1 SLC2A4 SLC2A7 SLC30A2 SLC34A2 SLC35F1 SLC35G3 SLC36A2 SLC38A3 SLC44A4 SLC46A2 SLC47A2 SLC4A4 SLC51B SLC5A1 SLC5A12 SLC5A5 SLC5A8 SLC5A9 SLC60A1 SLC6A1 SLC6A19 SLC6A2 SLC6A20 SLC7A10 SLC7A11 SLC7A14 SLC7A4 SLC7A8 SLC8A2 SLC9A4 SLCO1B1 SLCO1B3 SLCO5A1 SLITRK5 SLN SLURP1 SMARCD3 SMCO1 SMCP SMIM24 SMIM31 SMIM45 SMIM5 SMPD3 SMR3B SMTNL1 SMTNL2 SMYD1 SNTB1 SNX10 SNX31 SOHLH1 SORBS1 SORBS2 SORCS1 SOST SOWAHA SOX1 SOX11 SOX30 SOX8 SP8 SP9 SPAG5 SPAG6 SPANXB1 SPATA21 SPATA4 SPC24 SPDEF SPDYC SPINK1 SPINK14 SPINK4 SPINK5 SPINK7 SPINK8 SPMAP2 SPNS2 SPNS3 SPOCD1 SPRR3 SPX SRARP SRL SRPK3 SSX1 STAC2 STAC3 STATH STC2 STEAP1B STK33 STMND1 STPG4 STRA8 STRIT1 SULF1 SULT1C3 SUN3 SV2B SVOPL SYNGR1 SYNM SYNPO2L SYPL2 SYT1 SYT14 SYT16 SYT4 SYT5 TAAR1 TAC1 TACR1 TAS2R38 TBPL2 TBX15 TBX20 TBX5 TCAP TCEA3 TCEAL2 TCEAL5 TCEAL7 TCF24 TCN1 TDRD5 TECRL TEDC2 TENM2 TENM3 TERT TESC TEX15 TEX19 TEX55 TF TFAP2B TFCP2L1 TFF1 TFF3 TGFBI TGM3 TGM7 TH THBS2 THRSP THSD1 TIMP4 TINAG TJP3 TK1 TLCD3B TLCD4 TLE2 TLX1 TLX2 TLX3 TM4SF19 TM7SF2 TMC5 TMCO5A TMEFF1 TMEFF2 TMEM100 TMEM125 TMEM132C TMEM139 TMEM151B TMEM178A TMEM190 TMEM200C TMEM210 TMEM213 TMEM229A TMEM233 TMEM235 TMEM252 TMEM278 TMEM38A TMEM52 TMEM61 TMEM72 TMOD1 TMPRSS11A TMPRSS11B TMPRSS15 TMPRSS2 TMPRSS5 TMT1A TNC TNFRSF11A TNFSF11 TNFSF4 TNMD TNNC1 TNNC2 TNNI1 TNNI2 TNNT1 TNNT3 TOX2 TOX3 TPM2 TPPP2 TPX2 TRARG1 TRDN TREH TREM1 TREML4 TRH TRHDE TRIM55 TRIM63 TRIML1 TRIML2 TRIP13 TRNP1 TROAP TRPA1 TRPV6 TSBP1 TSPAN10 TSPAN12 TSPAN19 TSPAN8 TSPEAR TTN TTR TTYH1 TUBA8 TXLNB TXNDC2 UBE2C UCHL1 UCP3 UGT2B28 UGT2B7 UGT3A1 ULBP1 ULBP2 UNC45B UNC5D UNC93A UPK1A UPK3A VEGFD VGLL2 VIL1 VIP VSIG10L VSIG2 VSTM2A VWA5B1 WDR54 WFDC12 WFDC2 WNT2 WNT8B WT1 XIRP1 XIRP2 XKR4 XRCC2 YIPF7 ZAN ZBTB16 ZCWPW2 ZDHHC15 ZDHHC22 ZFP42 ZFP92 ZG16 ZG16B ZIC2 ZIC5 ZMYND12 ZNF106 ZNF114 ZNF280A ZNF415 ZNF541 ZNF676 ZNF695 ZNF835 ZP2 ZP4 ZPLD1 ZSCAN1 ZYG11A
Column: oncotarget-10-6168-s002.xlsx-S1_TOB_DEGs-Unnamed_1
Caption: observed to show significantly altered expression in TOB and N-TOB tumors respectively (Figure 1, **Supplementary Tables 1**)

Genes (1813): AADAC AARD ABCA8 ABCC8 ABCD2 ABHD1 ABRA ACACB ACADL ACAN ACER1 ACKR1 ACOX2 ACSM1 ACSM3 ACSM5 ACSS3 ACTA1 ACTG2 ACTL7B ACTL8 ACTN2 ACTN3 ADAM12 ADAM23 ADAMTS12 ADAMTS15 ADAMTS19 ADAMTS2 ADAMTS20 ADAMTS6 ADCY10 ADCY8 ADD2 ADGRA1 ADGRB3 ADGRD2 ADGRE1 ADGRF1 ADGRG2 ADGRL3 ADH1A ADH1B ADH4 ADHFE1 ADIPOQ ADPRHL1 ADRA1A ADRB1 ADTRP AGBL1 AGFG2 AGR2 AGR3 AGTR2 AIM2 AIPL1 AJAP1 AKAP19 AKR1C1 AKR1C8 ALDH1A2 ALDH1L1 ALOX12 ALOX15 ALPG ALPP ALX1 AMER2 AMIGO2 AMOT AMPD1 AMY1A AMY1B AMY2B AMZ1 ANGPTL1 ANGPTL5 ANK1 ANK2 ANKLE1 ANKRD2 ANKRD23 ANKRD34B ANKRD35 ANKRD63 ANKS1B ANKUB1 ANLN ANO5 ANP32D ANXA10 ANXA9 AOX1 APBA2 APELA APOBEC2 APOD APOL5 AQP2 AQP3 AQP4 AQP5 AQP7 AQP9 AR ARFGEF3 ARHGAP20 ARHGAP36 ARHGEF38 ARL14 ARL14EPL ARSF ARSH ARSI ART1 ART3 ART4 ART5 ARTN ASB10 ASB11 ASB12 ASB14 ASB15 ASB16 ASB2 ASB4 ASCL3 ASIC4 ASIC5 ASPA ASPN ASPNAT ASPRV1 ASTN1 ATP10B ATP13A4 ATP1A2 ATP1A4 ATP2A1 ATP2A3 ATP2B2 ATP6V0A4 ATP6V0E2 ATP6V1B1 ATP6V1C2 ATP8B3 AUNIP AURKA AURKB AXDND1 AZGP1 B3GALT1 B3GALT5 B3GNT6 B4GALNT2 BAIAP2L2 BCAS1 BCL2L15 BEX1 BHMT BIRC5 BMP3 BMP8A BOLL BPIFA2 BPIFB1 BPIFB2 BRDT BRSK2 BSND BSPRY BST2 BTBD16 BTG4 C10orf90 C11orf86 C14orf180 C14orf39 C15orf62 C16orf89 C19orf84 C1QL2 C1QL4 C1QTNF12 C1QTNF6 C1QTNF7 C1QTNF9 C1orf115 C1orf87 C20orf141 C2CD4B C2CD4C C3orf18 C4B C4orf51 C5orf46 C6 C6orf141 C6orf58 C7 C9orf152 CA10 CA3 CA4 CA6 CA8 CA9 CAB39L CABCOCO1 CABLES1 CACNA1B CACNA1D CACNA1S CACNB2 CACNB4 CACNG5 CADM2 CAGE1 CALB1 CALCA CALHM1 CALML6 CAMK2A CAMK2B CAMK2N2 CAND2 CAP2 CAPN13 CAPN14 CAPN3 CAPN5 CAPN6 CAPN9 CARNS1 CASP14 CASQ1 CATSPERQ CAV1 CBX2 CBY2 CCDC110 CCDC154 CCDC160 CCDC178 CCDC197 CCDC60 CCDC9B CCKAR CCL11 CCL14 CCL26 CCL28 CCN4 CCN6 CCNB2 CCNP CD200R1 CD300LG CD36 CD40LG CD70 CDC20 CDC25C CDC45 CDC6 CDCA2 CDCA3 CDCA5 CDH19 CDH20 CDH26 CDKN2A CDNF CDSN CDX1 CDX2 CEACAM1 CEACAM5 CEACAM6 CEACAM7 CEBPE CEL CELSR3 CENPA CENPF CENPI CEP55 CFAP251 CFAP46 CFAP57 CFAP61 CFAP65 CFAP95 CFD CFHR4 CFL2 CFTR CGB3 CGB5 CGB8 CGNL1 CHAD CHAT CHDH CHGA CHGB CHI3L2 CHIT1 CHPT1 CHRDL1 CHRM1 CHRNA10 CHRNB4 CHST11 CHST2 CHST4 CHST7 CHST9 CIDEA CIDEC CILP CILP2 CIMAP3 CIMIP2B CIMIP2C CIMIP6 CIP2A CIROZ CKM CKMT2 CLCA4 CLCN1 CLCN4 CLCNKA CLCNKB CLDN10 CLDN11 CLDN17 CLDN19 CLDN8 CLEC12B CLEC3B CLGN CLIC5 CLSPN CLU CLUL1 CLVS1 CLVS2 CMA1 CMYA5 CNBD1 CNGB1 CNGB3 CNKSR2 CNMD CNR1 CNTFR CNTN1 CNTNAP2 CNTNAP5 COBL COL10A1 COL11A1 COL12A1 COL1A1 COL22A1 COL26A1 COL4A1 COL4A5 COL4A6 COL5A1 COL5A2 COL6A3 COL7A1 COL8A1 COQ10A COQ8A COX6A2 COX7A1 COXFA4L3 CPA6 CPEB3 CPN2 CPXCR1 CRACR2B CREG2 CRIPTO CRISP2 CRISP3 CRNN CRYAB CRYM CSAG1 CSAG2 CSAG3 CSF2 CSMD2 CSMD3 CSN2 CSN3 CST1 CST2 CST4 CST5 CT45A1 CT45A10 CT45A5 CTAG2 CTCFL CTHRC1 CTNNA2 CTNNA3 CTNND2 CTRB1 CTSV CX3CR1 CXCL10 CXCL11 CXCR2 CXXC4 CYP11A1 CYP1A1 CYP1A2 CYP21A2 CYP26A1 CYP26C1 CYP27B1 CYP2B6 CYP2E1 CYP2F1 CYP3A4 CYP3A5 CYP4B1 CYP4F12 CYP4Z1 CYP8B1 DBX2 DCBLD1 DCDC2 DCX DDIT4L DDX25 DEFB1 DEGS2 DEPTOR DGKI DHRS7C DISP3 DKK1 DKK4 DLG2 DLGAP5 DLK1 DLL3 DLX1 DLX2 DLX6 DMBT1 DMBX1 DMD DMRT1 DMRTA2 DNAH11 DNAH17 DNAI7 DNAJB13 DNASE1L3 DNASE2B DNER DNMT3B DPEP2NB DPF1 DPF3 DPP10 DPPA2 DPT DRD2 DRD5 DSC1 DSCAM DSG4 DTL DUOX2 DUSP26 DUSP29 DUSP9 DYNAP E2F7 ECRG4 EDN3 EEF1A2 EFHD1 EGF EGFR EGR4 EHF EIF5A2 ELANE ELAPOR1 ELAVL2 ELF5 ELFN1 ELFN2 EME1 EMP1 EMX1 EN1 EN2 ENDOU ENO2 ENO3 ENPP3 ENPP4 ENPP7 ENTHD1 ENTREP1 EPHA8 EPM2A EPO EPSTI1 EPYC ERBB4 ERN2 ERVH48-1 ERVMER34-1 ERVV-1 ERVV-2 ESPNL ESRRG ETNPPL ETV3L EXO1 EXTL1 EYA2 EZHIP F10 F2 FABP3 FABP7 FADS1 FADS2 FADS6 FAM107A FAM149A FAM162B FAM180B FAM237A FAM3B FAM3D FAM47E FAM47E-STBD1 FAP FAXDC2 FBN2 FBP2 FBXO40 FCAMR FCER1A FCN2 FDCSP FEZ1 FEZF1 FGA FGF10 FGF19 FGF20 FGF5 FGF6 FGF8 FGFBP2 FGFR4 FHAD1 FHIT FHL1 FHL5 FIBCD1 FITM1 FMO2 FMO5 FN1 FNDC1 FNDC5 FOLR1 FOLR3 FOXB1 FOXC2 FOXD1 FOXE3 FOXH1 FOXI1 FOXI2 FOXI3 FOXL2 FOXM1 FOXS1 FRMD3 FRMPD1 FRZB FSD2 FST FSTL3 FSTL5 FUT6 FXYD1 FXYD2 FXYD4 FYB2 G0S2 GABRA4 GABRP GAD1 GADD45B GADD45G GADL1 GAL3ST3 GALNT16 GAMT GARIN1B GAS2 GAS7 GASK1A GAST GATA4 GBP5 GBP6 GBX2 GCNT3 GCOM1 GDF10 GDF5 GDF6 GDPD3 GFAP GFRA1 GFY GGTA1 GJB1 GJB7 GJC1 GJC3 GLI1 GLIS1 GLP1R GLRB GLYAT GLYATL1 GLYATL2 GNA14 GNG7 GNG8 GNGT1 GNLY GOLGA6L2 GOLGA6L7 GP2 GP9 GPC2 GPC5 GPD1 GPD1L GPIHBP1 GPR12 GPR149 GPR158 GPR176 GPR26 GPR39 GPR50 GPR55 GPRASP1 GPRC6A GPRIN1 GPT GPX3 GREM2 GRIA4 GRID2 GRIK3 GRIN2D GRIN3B GSTA2 GSTA5 GSTM5 GTSE1 GTSF1 GUCA1A GUCA1C GULP1 GYS2 H1-3 H1-6 H2AC11 H2AC13 H2AC14 H2AC17 H2AC8 H2BC11 H2BC12 H2BC13 H2BC14 H2BC17 H2BC3 H2BC9 H2BW1 H3C10 H3C11 H3C12 H3C2 H3C3 H3C8 H4C11 H4C12 H4C9 HAP1 HAPLN1 HBA1 HBA2 HBB HBE1 HBQ1 HCRTR2 HEPACAM HEPACAM2 HERC5 HHIPL2 HHLA1 HHLA2 HID1 HJURP HJV HKDC1 HMGA2 HMGCLL1 HMGCS2 HMSD HMX2 HNF1A HNF4A HOPX HOXA10 HOXA11 HOXA13 HOXA9 HOXB13 HOXB7 HOXB8 HOXB9 HOXC10 HOXC11 HOXC12 HOXC13 HOXC5 HOXC6 HOXC8 HOXC9 HOXD1 HOXD10 HOXD11 HOXD12 HOXD13 HOXD9 HP HPGD HPR HRC HRH3 HS3ST1 HS3ST4 HSD11B2 HSD17B13 HSD17B3 HSD17B6 HSPB6 HSPB7 HTN1 HTN3 HTR1D HTR2C HTR3B HTR7 HTRA4 IBSP ICAM5 IDI2 IFI27 IFI6 IFIT2 IFIT3 IFNK IFNL1 IFNL2 IFNL3 IGF2BP1 IGF2BP2 IGF2BP3 IGFL2 IGFL3 IGSF10 IGSF11 IGSF5 IKZF2 IL11 IL12RB2 IL17A IL17D IL17F IL17RD IL19 IL1A IL22 IL24 IL26 IL31 IL33 IL33R IL36A IL37 INHBA INMT INPP5J INSYN2B IQCM IQGAP2 IRAG2 IRX4 ISG15 ISL1 ITGA5 ITGA6 ITGB1BP2 ITLN1 ITM2A ITPRID1 JAKMIP2 JCHAIN JPH3 JSRP1 KAT2B KBTBD13 KCNA1 KCNA2 KCNA5 KCNA7 KCNAB1 KCNB1 KCNC1 KCNC2 KCNG3 KCNH1 KCNIP2 KCNJ13 KCNJ16 KCNJ18 KCNJ3 KCNK5 KCNK9 KCNMB1 KCNT1 KCTD4 KCTD8 KERA KHDC1L KHDC3L KHDRBS2 KIAA0408 KIAA1549L KIF14 KIF18B KIF20A KIF26B KIF2C KIF3C KIF4A KIF4B KIR2DS4 KISS1R KIT KLB KLF14 KLF15 KLHDC7A KLHDC7B KLHDC8A KLHL14 KLHL31 KLHL32 KLHL33 KLHL34 KLHL38 KLHL40 KLHL41 KLK1 KLK13 KLK15 KLK3 KPLCE KREMEN2 KRT13 KRT222 KRT23 KRT24 KRT32 KRT33A KRT35 KRT36 KRT37 KRT4 KRT40 KRT7 KRT76 KRT78 KRT82 KRT84 KRTAP1-5 KRTAP19-1 KRTAP2-3 KRTAP3-2 KRTAP4-1 KY KYNU LACRT LAIR2 LAMA3 LAMB3 LAMB4 LAMC2 LAMP5 LBX2 LCE1B LCE1C LCE1E LCE1F LCE2C LCN10 LCN15 LCN2 LCN6 LCT LDB3 LDHD LEP LGALS12 LGI1 LHCGR LHFPL1 LHFPL4 LHFPL5 LHFPL7 LHX1 LHX2 LHX3 LHX5 LHX9 LIM2 LIN28B LINGO4 LMO3 LMOD1 LMOD2 LMOD3 LONRF2 LOX LOXL2 LPL LPO LRAT LRRC14B LRRC15 LRRC2 LRRC20 LRRC26 LRRC30 LRRC31 LRRC38 LRRC39 LRRC3B LRRC55 LRRC74A LRRK2 LRRN4CL LRRTM1 LRRTM3 LRRTM4 LRTM1 LRTM2 LSMEM1 LSMEM2 LTF LY6K LYPD1 LYPD2 LYPD8 LYVE1 LYZ M1AP MAB21L3 MAB21L4 MAGEA1 MAGEA10 MAGEA11 MAGEA12 MAGEA3 MAGEA4 MAGEA6 MAGEA8 MAGEA9B MAGEB2 MAGEB6 MAGEC2 MAGEE2 MAL MAMDC2 MAP1LC3C MAP7D2 MAPK4 MAPT MATN3 MATN4 MB MC5R MCM2 MEIS1 MELK MEPE MESP1 MFAP2 MFAP4 MFSD6L MGAM2 MGP MIA MICB MIOX MLIP MLPH MLXIPL MMP1 MMP10 MMP11 MMP12 MMP13 MMP27 MMP9 MMRN1 MOGAT1 MOGAT2 MORN5 MOV10L1 MPO MPP4 MPZ MRAP MRGPRE MS4A15 MS4A8 MSI1 MSS51 MSTN MT-ND6 MT1A MT3 MTFR2 MUC13 MUC15 MUC16 MUC17 MUC19 MUC21 MUC22 MUC3A MUC4 MUC5AC MUC7 MUCL3 MUSTN1 MYADML2 MYBL2 MYBPC1 MYBPHL MYH2 MYH4 MYH7 MYH7B MYL11 MYL2 MYL3 MYL7 MYLK2 MYLK3 MYLK4 MYO18B MYO3B MYOC MYOM1 MYOM2 MYOM3 MYOT MYOZ1 MYOZ3 MYRIP MYZAP NAA11 NBEA NCALD NCCRP1 NCMAP NDRG2 NEB NECAB2 NEFL NEFM NEIL3 NEK10 NEK2 NELL2 NETO1 NETO2 NEU2 NEU4 NEURL3 NEUROG3 NGB NIPSNAP3B NKAIN3 NKAPL NKX2-2 NKX2-3 NKX3-2 NKX6-1 NKX6-2 NLRP10 NLRP2B NLRP5 NLRP7 NMBR NME5 NME9 NOBOX NOL4 NOS1 NOSTRIN NPAS3 NPBWR1 NPNT NPPB NPSR1 NPW NPY NPY1R NPY4R2 NPY5R NR0B1 NR0B2 NR2E1 NR3C2 NR5A1 NRAP NRG1 NRG2 NRG3 NRIP3 NRXN1 NT5C1A NT5DC4 NTMT2 NTRK3 NUCB2 NUDT11 NUTM1 NUTM2F NXPE1 NXPE2 NXPE4 NXPH3 NXPH4 OASL OBP2A OBSCN ODAM ODAPH ODC1 ODF4 OGDHL OGN OLAH OLIG1 ONECUT1 ONECUT2 ONECUT3 OPRPN OR10A3 OR11H7 OR1F1 OR1J4 OR2AE1 OR2B6 OR51B4 OR51B5 OR5K2 OR5M11 OR6C2 OR6C70 OSTN OTC OTOP1 OTP P2RX6 P2RY12 P3H2 PACRG PADI1 PADI2 PADI3 PAEP PAIP2B PAQR9 PARM1 PAX1 PAX3 PAX9 PCDH20 PCDHA10 PCDHA11 PCDHA12 PCDHA13 PCDHA3 PCDHA4 PCDHA6 PCDHAC1 PCDHAC2 PCDHB8 PCDHGB2 PCDHGB4 PCDHGC5 PCOLCE2 PCP4 PCP4L1 PCSK2 PCSK9 PDCD1LG2 PDE4C PDE4DIP PDE6A PDK4 PDPN PDX1 PDZD7 PDZK1 PEBP4 PEG3 PENK PERM1 PFKFB1 PGCKA1 PGLYRP2 PGM5 PGPEP1L PGR PHF24 PHKG1 PHLDB2 PHYH PHYHIP PI16 PIGR PIK3AP1 PIMREG PIP PIRT PKHD1L1 PKIA PKLR PKMYT1 PLA2G2A PLA2G4C PLAAT5 PLAC1 PLAC8 PLAC9 PLAU PLCB4 PLCL1 PLCXD2 PLCXD3 PLEKHB1 PLEKHD1 PLEKHG4B PLEKHG7 PLEKHS1 PLIN1 PLIN4 PLIN5 PLK1 PLN PLOD2 PLP1 PLPP4 PLPP7 PLPPR1 PLPPR5 PMP2 PNCK PNLDC1 PNMA5 PNPLA3 PNPLA5 PNPLA7 POLR2F POPDC2 POSTN POTEF POU4F1 POU5F2 POU6F2 PPARGC1A PPDPFL PPEF1 PPL PPM1H PPP1R12B PPP1R17 PPP1R1A PPP1R1B PPP1R36 PPP1R3A PPP1R3C PPP1R9A PPP2R2B PPP4R4 PRAC2 PRAME PRB1 PRB3 PRB4 PRDM13 PRDM9 PRH1 PRH2 PRICKLE4 PRKAA2 PRKAR2B PRKN PROKR1 PROKR2 PROM1 PRR11 PRR15L PRR27 PRR32 PRR4 PRR9 PRSS1 PRSS27 PRSS3 PRSS33 PRSS56 PSCA PSD2 PSG1 PSG6 PSORS1C1 PTCH2 PTCHD1 PTCHD3 PTGER3 PTHLH PTPN20 PTPRD PTPRN PTPRT PTX3 PTX4 PYGM QPCT QRFPR RAB17 RAB3B RAB9B RASGEF1A RASL11B RBFOX1 RBFOX3 RBM24 RBM46 RBP1 RBP4 RDH12 RDH16 RDM1 REG1A REN RERG RERGL RETNLB RFPL2 RFX8 RGL3 RGN RGR RHBG RHCG RHEX RHO RHOF RIC3 RIIAD1 RIMS1 RIPPLY2 RNASE10 RNASE13 RND1 RNF150 RNF157 RNF222 RNF224 ROPN1 ROPN1B ROR2 RORC ROS1 RPE65 RPL3L RPRML RRAGD RSAD2 RSPH6A RSPO1 RTBDN RTN4R RTP3 RUMY3 RYR1 RYR3 S100A1 S100B SAA1 SAA2 SAA2-SAA4 SAA4 SALL1 SALL4 SAMD13 SATL1 SBK2 SCARA5 SCEL SCG3 SCGB1A1 SCGB1D2 SCGB2A1 SCGB2A2 SCGB3A2 SCGN SCIN SCN1B SCN2A SCN2B SCN4A SCN7A SCN9A SCNN1B SCNN1D SCNN1G SCRG1 SCUBE3 SEC14L4 SEC14L5 SELENBP1 SEMA5B SEMA6C SEMG1 SERPINA3 SERPINA4 SERPINA5 SERPINA9 SERPINB11 SERPINB12 SERPINE1 SERPINH1 SFRP1 SFTPA1 SFTPA2 SGCA SGCG SGSM1 SH2D5 SH3BGR SH3BGRL2 SHC3 SHISA3 SHISA4 SHISA9 SHISAL1 SHOC1 SHOX SHOX2 SHROOM3 SIAH3 SIGLEC12 SLAMF9 SLC11A1 SLC12A5 SLC13A2 SLC14A1 SLC19A3 SLC1A6 SLC22A1 SLC22A11 SLC22A9 SLC24A2 SLC25A34 SLC25A4 SLC25A48 SLC26A4 SLC26A9 SLC27A6 SLC28A1 SLC2A1 SLC2A4 SLC2A7 SLC30A2 SLC34A2 SLC35F1 SLC35G3 SLC36A2 SLC38A3 SLC44A4 SLC46A2 SLC47A2 SLC4A4 SLC51B SLC5A1 SLC5A12 SLC5A5 SLC5A8 SLC5A9 SLC60A1 SLC6A1 SLC6A19 SLC6A2 SLC6A20 SLC7A10 SLC7A11 SLC7A14 SLC7A4 SLC7A8 SLC8A2 SLC9A4 SLCO1B1 SLCO1B3 SLCO5A1 SLITRK5 SLN SLURP1 SMARCD3 SMCO1 SMCP SMIM24 SMIM31 SMIM45 SMIM5 SMPD3 SMR3B SMTNL1 SMTNL2 SMYD1 SNTB1 SNX10 SNX31 SOHLH1 SORBS1 SORBS2 SORCS1 SOST SOWAHA SOX1 SOX11 SOX30 SOX8 SP8 SP9 SPAG5 SPAG6 SPANXB1 SPATA21 SPATA4 SPC24 SPDEF SPDYC SPINK1 SPINK14 SPINK4 SPINK5 SPINK7 SPINK8 SPMAP2 SPNS2 SPNS3 SPOCD1 SPRR3 SPX SRARP SRL SRPK3 SSX1 STAC2 STAC3 STATH STC2 STEAP1B STK33 STMND1 STPG4 STRA8 STRIT1 SULF1 SULT1C3 SUN3 SV2B SVOPL SYNGR1 SYNM SYNPO2L SYPL2 SYT1 SYT14 SYT16 SYT4 SYT5 TAAR1 TAC1 TACR1 TAS2R38 TBPL2 TBX15 TBX20 TBX5 TCAP TCEA3 TCEAL2 TCEAL5 TCEAL6 TCEAL7 TCF24 TCN1 TDRD5 TECRL TEDC2 TENM2 TENM3 TERT TESC TEX15 TEX19 TEX55 TF TFAP2B TFCP2L1 TFF1 TFF3 TGFBI TGM3 TGM7 TH THBS2 THRSP THSD1 TIMP4 TINAG TJP3 TK1 TLCD3B TLCD4 TLE2 TLX1 TLX2 TLX3 TM4SF19 TM7SF2 TMC5 TMCO5A TMEFF1 TMEFF2 TMEM100 TMEM125 TMEM132C TMEM139 TMEM151B TMEM178A TMEM190 TMEM200C TMEM210 TMEM213 TMEM229A TMEM233 TMEM235 TMEM252 TMEM278 TMEM38A TMEM52 TMEM61 TMEM72 TMOD1 TMPRSS11A TMPRSS11B TMPRSS15 TMPRSS2 TMPRSS5 TMT1A TNC TNFRSF11A TNFSF11 TNFSF4 TNMD TNNC1 TNNC2 TNNI1 TNNI2 TNNT1 TNNT3 TOX2 TOX3 TPM2 TPPP2 TPX2 TRARG1 TRDN TREH TREM1 TREML4 TRH TRHDE TRIM55 TRIM63 TRIML1 TRIML2 TRIP13 TRNP1 TROAP TRPA1 TRPV6 TSBP1 TSPAN10 TSPAN12 TSPAN19 TSPAN8 TSPEAR TTN TTR TTYH1 TUBA8 TXLNB TXNDC2 UBE2C UCHL1 UCP3 UGT2B28 UGT2B7 UGT3A1 ULBP1 ULBP2 UNC45B UNC5D UNC93A UPK1A UPK3A VEGFD VGLL2 VIL1 VIP VSIG10L VSIG2 VSTM2A VWA5B1 WDR54 WFDC12 WFDC2 WNT2 WNT8B WT1 XIRP1 XIRP2 XKR4 XRCC2 YIPF7 ZAN ZBTB16 ZCWPW2 ZDHHC15 ZDHHC22 ZFP42 ZFP92 ZG16 ZG16B ZIC2 ZIC5 ZMYND12 ZNF106 ZNF114 ZNF280A ZNF415 ZNF541 ZNF676 ZNF695 ZNF835 ZP2 ZP4 ZPLD1 ZSCAN1 ZYG11A
Column: oncotarget-10-6168-s002.xlsx-S1_TOB_DEGs-Unnamed_2
Caption: observed to show significantly altered expression in TOB and N-TOB tumors respectively (Figure 1, **Supplementary Tables 1**)

Paper: PMC6817442 (part 2 of 2)
